Paper: PMC12161372
Source: Rummagene, which extracts columns of genes from supplementary tables. Genes are given as human symbols even where the study used another organism, and not in the table's order.

Column: wjps-8-3.nxml-Table_1-Gene
Genes (9): ADD3, EFEMP1, VEGFA, PKHD1, JAG1, PKD1L1, ABCB11, PDGFA, GPC1

Column: wjps-8-3.nxml-Table_2-Gene
Genes (19): SOX17, KIF3B, CCN2, PDX1, KRT7, ONECUT1, ZIC3, CDC42, NCAM1, MMP2, LECT2, CFC1, SPP1, TTC17, SOX9, MMP7, MAN1A2, FOXP3, TIMP1
